Paper: PMC3720728
Gene lists read by software from the paper's tables and supplementary files (Rummagene). Names were converted to human gene symbols, whatever the organism studied; row order is not kept.

Column: v1.xml-Table_1-DNA_Glycosylase
Genes (6): OGG1, MUTYH, NEIL3, NEIL1, NEIL2, NTHL1
